Paper: PMC12845268
Gene lists read by software from the paper's tables and supplementary files (Rummagene). Names were converted to human gene symbols, whatever the organism studied; row order is not kept.

Column: pathogens-15-00107.nxml-Table_3-Serum_Cytokine_Levels
Genes (8): IL2, IL17A, IL10, IL22, IL5, IL6, IL13, IL4
